Gene lists read by software from the paper's tables and supplementary files (Rummagene). Names were converted to human gene symbols, whatever the organism studied; row order is not kept.

Genes (18): POLDIP2 CWC15 EMG1 SYNE3 C20orf204 SLC37A4 VPS11 UBXN8 SLC38A3 RIOX1 SEMA3B ZNF761 DCP1A JRK UHRF1 MTLN MAL2 MAP3K14
Column: mmr-18-04-3825.nxml--LncRNAs
Caption: The degree distribution of all lncRNAs in the SpA/AS-specific LCRP network is presented in **Table II**  Degree distribution of all lncRNAs in the SpA/AS-specific LCRP networkLINC00482LINC00242C14orf169LINC00116VPS11UBXN8LINC00312JRKLINC00152ZNF761UHRF1MIR600HGSEMA3BMAL2NEXN-AS1EMG1MAP3K14CWC15LINC00265HCP5LINC00341RN7SL1DCP1ATPTEP1MEG3SNHG11SLC37A4DGCR5SLC38A3LINC00176SNHG3POLDIP2

Paper: PMC6131564
